Paper: PMC1874610
Source: Rummagene, which extracts columns of genes from supplementary tables. Genes are given as human symbols even where the study used another organism, and not in the table's order.

Column: nar_gkm062_nar-02645-a-2006-File013.xls-Feuil1-Unnamed_7
Caption: [Supplementary Material]
Genes (41): HIC1, ASXL1, HTT, GMFB, KLF7, CDYL2, ATP9A, KLF3, SOS1, CDC37L1, FAM20A, SYT7, C21orf91, SMNDC1, WDR26, AGFG1, PTEN, ZEB2, SLC30A1, SMAD4, PAPSS2, CPEB2, AGPS, GAS7, BNIP3L, MAN1A2, ZNF148, CNOT6L, MYO5A, PTBP3, WNT5A, TMEM33, GSPT1, DPP8, MAP3K2, GNG12, SENP5, PPM1A, CNNM2, HOXD3, NFE2L3

Column: nar_gkm062_nar-02645-a-2006-File013.xls-Feuil1-Unnamed_9
Caption: [Supplementary Material]
Genes (44): SMAD4, SOS1, FAM20A, SLC30A1, NUCKS1, AGFG1, KLF3, LPGAT1, PPM1A, MAN1A2, VCPIP1, MYO5A, ATP9A, ZEB2, HTT, PAPSS2, PTBP3, CPEB2, AGPS, WDR26, CNNM2, WNT5A, SMNDC1, GSPT1, KLF7, GNG12, CDC37L1, CDYL2, TMEM33, GMFB, GAS7, MAP3K2, HIC1, PTEN, BNIP3L, CNOT6L, SYT7, NFE2L3, SENP5, CYLD, ASXL1, DPP8, HOXD3, C21orf91
